Paper: PMC12674233
Source: Rummagene, which extracts columns of genes from supplementary tables. Genes are given as human symbols even where the study used another organism, and not in the table's order.

Column: LABT_35_2390940.nxml-Table_3-P_wald
Genes (21): BRWD3, CCDC126, CDCA7L, CDX4, CRISPLD1, FAM221A, GPNMB, HYCC1, IGF2BP3, KLHL7, MALSU1, MICALL2, NPY, NUP42, PALS2, RAPGEF5, SP4, SP8, STK31, TOMM7, TRA2A
